Paper: PMC9528698 (part 12 of 51)
Source: Rummagene, which extracts columns of genes from supplementary tables. Genes are given as human symbols even where the study used another organism, and not in the table's order.

Column: NIHMS1835045-supplement-Supp_table_27_7.xlsx-RBM20_control-Gene
Genes (644): ABAT, ABCA10, ABCA5, ABCA6, ABCA9, ABHD3, ABTB2, ACADSB, ACTA2, ACTN1, ACTN4, ADD1, ADHFE1, AFF1, AFF2, AFF3, AGFG2, AK3, AKT3, ALDH1A1, ALDH1A2, ALDH1L2, ALDH6A1, ANKMY1, ANKRA2, ANKRD16, ANKRD29, ANKRD6, ANKS1A, ANTXR1, APBA1, APOA1, APP, ARGLU1, ARHGAP10, ARHGAP21, ARHGAP33, ARHGAP44, ARHGEF7, ARID5B, ASPH, ATAD2, ATF3, ATG2B, ATOSA, ATP10A, ATP10D, ATP11B, ATP11C, ATP9A, BACH2, BAIAP2L2, BARD1, BBOF1, BCAP29, BCKDHB, BCL6, BCL7A, BDH2, BEND7, BICC1, BICD1, BLMH, BLTP3A, BMP2, BMPR2, BOD1L1, BRD1, BTBD6, BTN2A1, C11orf65, C5, CALCOCO2, CALCRL, CALHM5, CAPRIN2, CARMIL1, CASD1, CAT, CBLB, CCDC122, CCDC149, CCDC18, CCDC39, CCDC50, CCDC68, CCDC7, CCDC92, CCN1, CCN2, CCNB1IP1, CCND3, CDADC1, CDK14, CDK19, CDK8, CDK9, CDS2, CDYL, CENPC, CEP120, CEP350, CEP44, CEP95, CERS6, CFH, CFLAR, CHST11, CILK1, CLEC20A, CLIC4, CLIP4, CLMN, CLTCL1, CNKSR2, CNNM2, CNOT6L, CNRIP1, COPZ2, COX11, CPEB3, CPED1, CRACR2A, CRB1, CREBRF, CRTC3, CRY1, CRYBG3, CRYGS, CSAD, CSRNP3, CTDSPL, CTIF, CTNNAL1, CYLD, CYP27A1, CYP4X1, CYP7B1, DACH1, DACT3, DDX17, DDX60, DENND11, DENND1A, DENND3, DGKE, DICER1, DIP2C, DIPK1A, DMTF1, DNAI4, DNAJC21, DOCK4, DOCK5, DOCK9, DOK6, DORIP1, DRC8, DST, DTWD1, DYNLT5, DZIP1, DZIP1L, EEF1A2, EFHD1, EFS, EGFR, EHBP1L1, EIF4E3, ELF1, ELN, ELOVL5, ENTPD6, EPHA7, ERC1, ERO1B, ERP27, ETV5, FAIM, FAM107B, FAM117B, FAM168A, FAM20C, FAM241A, FARP2, FBF1, FBN1, FBXL3, FBXO32, FGD4, FHIP2A, FHL5, FIGN, FILIP1, FKBP5, FLI1, FLT1, FOSB, FOXN3, FOXO1, FOXO3, FRYL, FUT8, GAB1, GAB3, GABBR1, GALNT1, GALNT14, GALNT7, GATAD1, GBP1, GBP2, GHR, GIT1, GLCCI1, GLS, GMPS, GNRH1, GOLGA8N, GPRASP1, GRAMD2B, GRB10, GRID1, GSN, GSTA4, GXYLT1, HAPLN2, HBA2, HBB, HBP1, HDGFL3, HDX, HECA, HERC3, HES4, HINT3, HIPK3, HLA-DMA, HRAS, HSD17B4, IBTK, ICA1L, IDS, IFT54, IKZF5, ILK, INO80E, INPP5A, IP6K2, IPO11, IQCJ-SCHIP1, IQSEC1, IRAK3, IRS1, ITGA4, ITGAV, JADE1, JAK1, JDP2, JMY, KALRN, KAT2B, KCNAB1, KCNB1, KCNJ13, KCNQ3, KCTD3, KDM1A, KDM3A, KDSR, KIAA1614, KIF13A, KIZ, KLF12, KLF13, KLF2, KLF7, KLHL23, KLHL24, KLHL29, KLHL36, KLHL42, KPNA4, KREMEN1, L3MBTL3, LAMA3, LAMA5, LAMB1, LCAT, LDLRAD4, LENG8, LEPR, LIFR, LIMA1, LMO4, LMOD1, LNX2, LONRF1, LPGAT1, LRFN4, LRFN5, LRIG3, LRP11, LRRC17, LRRC37B, LRRK2, LTA4H, LTBP3, LTBP4, MAMDC4, MAML3, MAN1A1, MAN2A1, MAP1B, MAP1LC3A, MAP2, MAP2K4, MAP2K6, MAP3K3, MAP3K5, MAP6, MAP7D3, MARCHF3, MARCHF8, MARK1, MARVELD1, MBOAT1, MBOAT2, MCU, MDFIC, MED13L, MEF2D, MERTK, METTL4, MGAT4B, MID2, MIER1, MLLT6, MMP24OS, MOB3B, MRPS31, MRS2, MSL3, MTARC2, MTM1, MTSS1, MTURN, MXD4, MYADM, MYCBP2, MYH11, MYL4, MYLIP, MYLK, MYO1D, MYOF, N4BP2L1, NAA11, NAA16, NADK2, NBEAL1, NBN, NCKIPSD, NCOA2, NCOA3, NCOA7, NDRG1, NDUFAF6, NECAB1, NECTIN3, NEDD4, NES, NEU3, NEXMIF, NEXN, NFASC, NFIA, NHS, NHSL1, NIBAN1, NNMT, NOS1AP, NOTCH2, NPAS3, NPIPB5, NPPA, NRBP2, NSMCE4A, NT5C2, NTRK3, NUMBL, OGFR, OGFRL1, OGT, OSBPL9, OXNAD1, P2RY14, PABPN1, PACSIN2, PAPSS2, PARD3B, PARP4, PAWR, PBX3, PCDH9, PCGF5, PCMTD2, PCSK5, PELI2, PER1, PER2, PHACTR2, PHF10, PHF19, PHF2, PHF21B, PHF3, PHIP, PI16, PICALM, PID1, PIGZ, PIK3CA, PIP4K2A, PIWIL4, PKD2, PKDCC, PKNOX2, PLA2G4A, PLAGL1, PLD5, PLOD1, PLS3, PLSCR4, PLXDC2, PLXNA2, POLE4, PPARG, PPFIBP1, PPIP5K2, PPM1B, PPM1E, PPM1H, PPP1CB, PPP2CB, PPP2R2D, PPP4R1, PREX2, PRICKLE2, PRIMPOL, PRPS1, PSTK, PTGR1, PTPN12, PTPN13, PTPN14, PTPN21, PTPRG, PXK, PYGO1, RAB8B, RABGAP1, RABL6, RAD21, RANBP17, RANBP9, RAP2A, RAPGEF1, RAPGEF2, RAPGEF5, RASA1, RASAL2, RASSF8, RBBP6, RBM14-RBM4, RCAN2, RCBTB1, REPS2, RFFL, RFNG, RFTN1, RFTN2, RGS11, RGS7BP, RHOBTB1, RMND5A, RNF115, RNF169, RNF180, RNF217, RPGR, RPS6KA2, RRAS, RRAS2, SAMHD1, SAP25, SAP30L, SCARF2, SCMH1, SCN3A, SCN7A, SEM1, SEMA6D, SERTAD2, SESN3, SETD3, SETD7, SFMBT2, SGMS1, SHC2, SHOC1, SIN3A, SIN3B, SLAIN1, SLC22A15, SLC23A2, SLC24A3, SLC25A27, SLC25A28, SLC25A29, SLC2A4RG, SLC35D1, SLC35F5, SLC38A2, SLC44A1, SLC4A7, SLC66A2, SLC6A1, SMARCA2, SMARCA5, SMIM19, SNTB1, SNX7, SOS2, SOX13, SOX18, SP110, SPATA6, SPEF2, SPIRE1, SPOPL, SPTBN1, SRGAP1, ST6GALNAC3, STAT5B, STK17B, STK38L, STON1-GTF2A1L, STOX2, STXBP4, SVEP1, SWAP70, SYNE2, TAB3, TACR1, TAF11, TAGLN, TAPT1, TASOR, TBC1D1, TBC1D20, TBCD, TBCK, TBL1X, TCF15, TCP11L2, TEAD3, TENT4B, TFDP2, TGFBR3, THSD7A, TIPARP, TLK1, TMEM240, TMEM38B, TMEM50B, TMEM51, TMEM74B, TMEM8B, TMTC1, TMX4, TNS2, TOGARAM2, TOP1, TOR1AIP1, TPCN1, TPM1, TRAF5, TRANK1, TRAPPC10, TRAPPC11, TRIM22, TRIM23, TRIM38, TRIM5, TRIM73, TSC22D2, TSC22D3, TTC28, TUB, TUBA1C, UBAP1L, UBE2H, UBL3, UBN2, ULK1, ULK2, USF2, UTRN, VAMP4, VCL, VOPP1, VPS37A, WASF3, WDFY3, WEE1, WWC2, YAP1, YPEL1, YPEL3, ZBTB16, ZCCHC2, ZFAND5, ZFHX3, ZHX3, ZMAT1, ZMYND11, ZNF117, ZNF217, ZNF280D, ZNF354B, ZNF385D, ZNF462, ZNF471, ZNF483, ZNF559-ZNF177, ZNF577, ZNF618, ZNF678, ZNF704, ZNF737, ZNF862, ZP1, ZRANB1

Column: NIHMS1835045-supplement-Supp_table_27_7.xlsx-TTN_control-Gene
Genes (564): ABAT, ABCA10, ABCA5, ABCA6, ABCA8, ABCA9, ABTB2, ACADSB, ACOX2, ACSF2, ACSM3, ADAM33, ADARB2, ADGRA3, ADGRF5, ADHFE1, AFF1, AFF2, AFF3, AGFG2, AK3, ALDH1L1, ALDH1L2, ALDH5A1, ALDH6A1, AMY2B, ANKAR, ANKRD16, ANKRD6, ANKS1A, ANO4, ANTXR2, APBA1, APP, ARGLU1, ARHGAP10, ARHGAP21, ARHGAP33, ARHGAP44, ARHGEF7, ARID5B, ARL15, ASPH, ATAD2, ATG10, ATG2B, ATOSA, ATP10A, ATP10D, ATP9A, AUH, BACH2, BAIAP2L2, BBOF1, BBS2, BCKDHB, BCL2L11, BCL6, BCL7A, BEND7, BICC1, BICRAL, BLVRA, BMP2, BOC, BOD1L1, BRD1, BTN3A1, C11orf65, C5, CADPS2, CALCOCO2, CALHM5, CARMIL1, CAT, CCDC122, CCDC146, CCDC149, CCDC171, CCDC28A, CCDC40, CCDC68, CCND3, CDK14, CDK19, CDK8, CDS2, CDYL, CELF2, CENPC, CEP120, CEP350, CERS6, CFAP70, CFLAR, CHST10, CHST7, CILK1, CLCN5, CLEC20A, CLIP4, CLMN, CNKSR2, CNNM2, CNOT6L, COLGALT2, COPZ2, CPEB3, CPED1, CPM, CRACR2A, CREBRF, CRTC3, CRYBG3, CRYGS, CRYL1, CSAD, CSRNP3, CTDSPL, CTIF, CTNNAL1, CYP27A1, CYP4X1, CYP7B1, DDX60, DDX60L, DENND1A, DENND3, DGKE, DHTKD1, DIP2C, DLD, DMTF1, DNA2, DNAAF10, DNAI4, DOCK5, DOCK9, DOK6, DORIP1, DYNLT5, DYRK1B, DZIP1, DZIP1L, EAF2, ECHDC2, EEF1A2, EFHD1, EFNB2, EGFR, EIF4E3, ELF1, ELMO1, ELN, ELOVL5, EPC2, EPHA4, ERC1, ERCC6, ERP27, ETV5, EVA1C, EVL, EZH1, FAIM, FAM117B, FAM186A, FAM20C, FAT3, FBF1, FBN1, FBXL3, FBXO32, FBXO34, FGF14, FHIP2A, FHL5, FIGN, FILIP1, FKBP5, FLT1, FMN1, FMO4, FOXN2, FOXN3, FOXO1, FOXO3, FUT8, GAB1, GAB3, GATAD1, GCDH, GEMIN8, GHR, GLS, GLYATL2, GNAL, GNB5, GRB10, GRID2IP, GSAP, HAPLN2, HBB, HBP1, HCLS1, HECA, HEG1, HERC3, HERPUD2, HES4, HHAT, HSD17B4, IBA57, ICA1L, IDS, IFT54, IGF1R, IL1RAPL1, IP6K2, IPO11, IQGAP2, IQSEC1, IRAK3, ITGA4, ITIH5, ITPKC, JADE1, JAK1, JAK2, JDP2, JMY, KALRN, KAT2B, KAT6B, KCNAB1, KCNB1, KCNMB4, KCNQ3, KCTD3, KDM1A, KDM3A, KIAA1614, KIF13A, KIF5C, KIF7, KIZ, KLF12, KLF15, KLF7, KLF9, KLHL24, KLHL29, KREMEN1, KYAT1, LAMA2, LAMB1, LATS2, LDLRAD4, LEKR1, LENG8, LEPR, LGR4, LIFR, LIMD1, LMO4, LNX2, LONRF1, LRFN5, LRIG3, LRP11, LRP3, LRRC17, LRRK1, LRRK2, MAEA, MAML3, MAN1A1, MAN2A1, MAP1B, MAP2, MAP2K6, MAP3K3, MAP3K5, MAP6, MAP7D3, MB, MBOAT1, MBOAT2, MDFIC, MDM2, MED13L, MEF2D, MERTK, MID2, MMP24OS, MMUT, MOB3B, MOK, MRC1, MSRB2, MTARC1, MTARC2, MTM1, MTSS1, MTURN, MVB12B, MXD4, MYCBP2, MYH11, MYL2, MYLIP, MYO15B, N4BP2, N4BP2L1, NAA11, NAA16, NAALADL2, NBN, NBPF9, NCKIPSD, NCOA2, NCOA3, NCOA7, NDRG1, NDUFAF5, NDUFAF6, NEXMIF, NEXN, NFASC, NFIA, NFIX, NHS, NHSL1, NIPA1, NIPAL2, NNMT, NOPCHAP1, NOS1AP, NPAS3, NPPA, NPPB, NRBP2, NRK, NTRK3, NUMBL, OGFRL1, OGT, OPN4, OR7C1, OSBPL9, P2RY14, PACSIN2, PAM, PAPSS2, PARD3B, PARP4, PBX3, PCDH9, PCGF5, PCMTD2, PDE9A, PELI2, PER1, PGR, PHF10, PHF21B, PHF3, PID1, PIGZ, PIK3CA, PIK3IP1, PILRA, PINK1, PIP4K2A, PIWIL4, PKNOX2, PLD5, PLGRKT, PLOD1, PLXDC2, PLXNA2, PNPLA7, PPIL6, PPM1B, PPM1H, PPM1K, PPP1CB, PPP2CB, PPP2R2D, PREX2, PRIMPOL, PRMT7, PRPS1, PRTG, PTGDR2, PTGR1, PTPN12, PTPN13, PTPN14, PTPRG, PWWP3B, PYGO1, PYROXD2, RAB40B, RAB4A, RAB8B, RAD21, RADIL, RANBP17, RAP2A, RAPGEF1, RAPGEF2, RAPGEF5, RASAL2, RBBP6, RBM14-RBM4, RCAN2, RCBTB1, RECQL5, REPS2, RESF1, RFC3, RFTN1, RFTN2, RGS11, RGS7BP, RMND5A, RNF115, RNF180, RNF217, RPS6KA2, RRAS2, SAMHD1, SAP25, SAP30L, SCARA3, SCN3A, SCN7A, SEMA6D, SERTAD2, SESN3, SETD3, SETD7, SFMBT2, SGMS1, SHOC1, SIL1, SKP2, SLC10A7, SLC19A2, SLC1A3, SLC23A2, SLC24A3, SLC25A27, SLC25A29, SLC25A33, SLC25A45, SLC35D1, SLC35D2, SLC38A11, SLC38A2, SLC44A1, SLC4A7, SLC66A2, SLC66A3, SLC6A1, SLC9A9, SLC9B1, SMIM13, SMPDL3A, SNTB1, SNX31, SOS2, SOX13, SP4, SPATA18, SPATA6, SPDYA, SPEF2, SPSB1, SPTBN1, SRGAP1, SRSF12, SSBP3, STAT4, STK17B, STXBP1, SVEP1, SWAP70, SYNM, TACR1, TAPT1, TASOR, TBC1D1, TCF15, TCP11L2, TENT4B, TFCP2L1, TFDP2, THOC7, THSD7A, TIPARP, TLK1, TMCC3, TMEM131L, TMEM38B, TMEM50B, TMEM51, TMEM74B, TMEM8B, TMTC1, TMX4, TNS3, TOGARAM2, TOR1AIP1, TOX2, TPM1, TPTEP2-CSNK1E, TRANK1, TRIM22, TRIM5, TSC22D3, TUB, TUBA1C, TUBD1, TXNRD3, UBL3, UBN2, ULK2, UPB1, UPP2, VCL, VOPP1, WASF3, WEE1, WIPI2, WNK3, WWC2, YPEL1, YPEL3, ZBTB10, ZBTB16, ZDHHC11B, ZDHHC21, ZFAND5, ZFP2, ZHX3, ZMAT1, ZNF189, ZNF263, ZNF33A, ZNF33B, ZNF385D, ZNF471, ZNF483, ZNF546, ZNF559-ZNF177, ZNF571, ZNF577, ZNF678, ZNF704, ZNF844, ZNF862, ZRANB1

Column: NIHMS1835045-supplement-Supp_table_9.xlsx-LMNA_control-Gene
Genes (653): ABAT, ABCG2, ABHD2, ABTB2, ACADL, ACSL4, ACSM6, ACSS3, ACVR2B, ADAM22, ADAMTSL1, ADCY10, ADGRF4, ADGRG7, ADGRL3, AFAP1L2, AGPAT5, AHCY, AK3, AKTIP, ALAD, ALDH1A2, ALDH6A1, ALDOB, ALG13, AMPH, ANKRA2, ANKRD42, ANKRD45, ANTXR2, APC, APPL2, AQP9, ARFGEF3, ARHGAP24, ARHGAP26, ARHGAP42, ARHGDIG, ARL13B, ARMC8, ARNT2, ARRDC3, ARSJ, ASCC2, ASIP, ATAD2, ATOSA, ATP13A3, ATP2C1, ATRNL1, ATXN7L1, B3GALNT2, B3GALT5, BAAT, BABAM2, BACH2, BAIAP2, BBOF1, BBS7, BBX, BCL2, BCL2L1, BEND6, BICD1, BIRC3, BLMH, BMAL2, BMPR1B, BRD8, BRSK1, BTBD8, C11orf65, C12orf56, C14orf132, C1QTNF7, C1orf21, C21orf91, C4BPA, C5AR1, C5orf46, C5orf47, C6, C6orf62, CA8, CACNB4, CALB1, CALD1, CAMLG, CAPN9, CASD1, CASP4, CBFB, CC2D2A, CCDC181, CCDC6, CCDC93, CD226, CDC37L1, CDHR3, CDK19, CDK7, CDKL5, CEP152, CEP350, CFAP221, CFAP36, CFAP58, CFAP61, CFAP69, CFAP70, CHD1L, CHMP4B, CHST3, CHST7, CIP2A, CLEC16A, CLEC20A, CLHC1, CLSTN2, CLTCL1, CNGB1, COL16A1, COL23A1, COL7A1, COLQ, COTL1, CPEB4, CPED1, CRACDL, CRACR2A, CRB1, CRIM1, CSDC2, CSGALNACT2, CSPG4, CTTN, CYLD, DAAM2, DCBLD2, DDR2, DDX60, DGKG, DGKH, DHRS11, DHRS3, DHRS9, DHX15, DIP2B, DIPK1B, DLG1, DLG5, DLGAP1, DMGDH, DNAI1, DNAI3, DOCK1, DOCK5, DPYSL2, DUSP15, DYNC1I1, DYNC2H1, DYNC2LI1, DZIP1, DZIP3, EAF2, ECE1, ECHDC3, EDA2R, EDDM13, EDNRA, EEF1A1, EFCAB6, EFR3A, EHHADH, EIF5A2, ELOVL6, ELP1, EMC10, EPAS1, EPB41L4B, EPHA4, EPHA7, EPN1, ERC2, ERCC4, ERN1, ETV5, EVA1C, EXOC6, EXT1, FAM13C, FAM161A, FAM169A, FAM186A, FAM194C, FAM204A, FAM219A, FAM221A, FAM47E-STBD1, FAM78B, FASTKD1, FAT3, FBXO42, FEZ2, FGD4, FGF23, FKBP5, FLACC1, FLG, FMO4, FNDC3B, FOXO1, FOXO3, FOXP2, FOXP4, FRMD4B, FSTL3, FTCDNL1, GABPB2, GALNT10, GALNT2, GAS2L1, GAS7, GBF1, GCNA, GDAP1L1, GEMIN8, GEN1, GFOD1, GK, GK5, GLRB, GLS2, GOLGA7B, GPHN, GPR137C, GPR173, GREB1L, GRIA3, GRIA4, GRK3, GSDMB, GSTO2, GTPBP2, GXYLT1, HACL1, HBA2, HBB, HDAC7, HEBP2, HEG1, HEPH, HESX1, HLA-DMA, HSPA4L, HSPG2, HSPH1, HTRA4, HYAL4, HYCC2, ICA1L, IFT74, IGF1R, IGF2R, IGFBP2, ILDR2, INO80E, INPP4B, INSR, INTS2, INTS3, IP6K3, IPO11, IPO5, IQSEC2, IQUB, ITPR2, JAK1, JAK2, JARID2, KATNAL2, KATNIP, KCNAB2, KCNJ4, KCNMB2, KDM3A, KIAA0825, KIAA1217, KIAA1614, KIFAP3, KLF15, KLF9, KLHL2, KLHL25, KLHL3, KLHL36, KRABD3, KYAT3, LDLRAD4, LEPR, LHX4, LIAS, LIMA1, LIN7A, LMOD1, LPIN1, LRIG1, LRRC1, LRRC19, LRRC8A, LRRCC1, MAGI2, MAP1B, MAP2, MAP3K7CL, MAP6, MAP7, MAST4, MATN2, MBNL1, MBOAT2, MED30, METTL6, MFAP3, MICAL2, MID1, MKLN1, MKNK1, MLLT3, MMP24OS, MNS1, MORN4, MPP4, MRAP, MSH4, MSS51, MT-CO3, MT-ND4L, MT-ND5, MTCL1, MTM1, MTMR14, MTURN, MTUS1, MUC13, MXD4, MXRA7, MYH11, MYLK, MYO6, NAAA, NAV2, NCKIPSD, NCR3LG1, NDFIP2, NEB, NEDD9, NEK3, NEK5, NEU3, NEURL1B, NF2, NFASC, NFATC2, NFE2L1, NFKBIA, NME5, NNMT, NOSTRIN, NOVA1, NPHP4, NPPA, NPPB, NSDHL, NSG2, NUP188, NUP210L, NUP62CL, NXPE1, NXPE3, OAT, OGDHL, OSBPL11, OSBPL1A, OSBPL6, OXCT1, P3H2, PABPC1L, PACRGL, PAK1, PAK2, PALM2AKAP2, PAPLN, PARD3B, PARVA, PCBP4, PCDH9, PCSK5, PDCD1LG2, PDCD4, PDE3B, PDE7A, PDLIM1, PDZD2, PEBP4, PGAP2, PHF21B, PHLDA1, PHLPP2, PHYHD1, PIK3C3, PIK3IP1, PIK3R1, PIP4K2A, PITX3, PKD2, PKHD1L1, PLA1A, PLAGL2, PLCE1, PLEKHA2, PLEKHM1, PNCK, PNMT, PNPLA2, POGLUT1, POGLUT2, PPARA, PPFIA2, PPM1B, PPM1E, PPP2CB, PPP2R2B, PPP2R3C, PREP, PRICKLE2, PRIMA1, PRKCE, PRKG1, PROS1, PRXL2A, PSMA1, PSME4, PTCD2, PTCHD4, PTH1R, PTK2B, PTPN1, PTPN11, PTPN14, PTPRM, QSOX1, RAD21, RAD51B, RAI2, RALB, RANBP17, RAPGEF3, RASAL2, RBL2, RBMS3, RECK, RERGL, RGS11, RHBDL2, RHOBTB1, RIDA, RIMOC1, RMDN2, RNF217, RNF24, ROCK2, ROR1, RORA, RPGR, RPS6KA2, RRAS, RRAS2, RTN4, RYBP, SAMD12, SAMHD1, SCGB3A2, SCRG1, SDSL, SERPINB6, SETBP1, SGCE, SGTB, SH3RF3, SHC4, SHOC1, SHQ1, SIRPA, SLAIN2, SLBP, SLC16A9, SLC1A3, SLC22A23, SLC25A48, SLC28A2, SLC43A2, SLC44A1, SLC47A2, SLC48A1, SLC4A7, SLC66A2, SLC6A1, SLC6A6, SLC7A8, SLC9A5, SLC9A7, SLC9B1, SLCO1C1, SLX4IP, SMAD1, SMAD4, SMAD6, SMAD9, SMC6, SMOC2, SNAP47, SNCA, SOBP, SOCS1, SORT1, SOS1, SOS2, SPATA6L, SPDYA, SPEF2, SPEN, SPIN1, SPINK1, SPMIP6, SPOCK1, SPON1, SPRED1, SPRED2, SPRY4, SRCIN1, ST3GAL4, STAC3, STAT4, STX19, STX2, SUN2, SVIL, SYNE2, SYT16, SYTL2, TAB3, TANC2, TASP1, TBC1D1, TBC1D8, TBCE, TBPL1, TCTN1, TDRD9, TECTA, TELO2, TENM3, TFDP2, TG, THOC5, TLDC2, TM6SF2, TMEM164, TMEM232, TMEM236, TMEM245, TMEM260, TMEM43, TMEM71, TMTC1, TMX4, TPM3, TPRG1, TPST1, TRIM38, TRNP1, TRPC1, TSC22D2, TSC22D3, TSPYL2, TTC21A, TTC23L, TTC39C, TTF2, TTLL7, TUBE1, TWSG1, TXK, UACA, UBOX5, UBR4, UCHL1, UCK2, UGGT2, ULK1, UNC80, UPK1B, UPP1, URB1, USP38, USP53, USP6NL, UST, VCL, VSTM2L, VWA5B1, WASF3, WASHC2A, WDR35, WDR41, WDR44, WNT9A, XPC, XPO1, XPR1, YAF2, YBX3, YWHAG, ZBTB16, ZC2HC1A, ZDHHC14, ZFHX2, ZMAT1, ZMIZ1, ZNF106, ZNF117, ZNF189, ZNF214, ZNF287, ZNF341, ZNF358, ZNF404, ZNF423, ZNF441, ZNF483, ZNF516, ZNF518A, ZNF528, ZNF678, ZNF727, ZNF736, ZNF821, ZNF827, ZNF844, ZRANB1, ZSCAN5A, ZSWIM5

Column: NIHMS1835045-supplement-Supp_table_9.xlsx-PKP2_control-Gene
Genes (257): ABAT, ACADL, ACSM2B, ACSS3, ACTR6, ADCY10, ADGRF4, ADGRL3, ADO, AKTIP, ALDH6A1, ALDOB, ANKRD45, ANTXR2, APC, APPL2, APTX, ARFGEF3, ARHGAP24, ARHGAP26, ARHGAP42, ARL13B, ARL8B, ARRDC3, ARSJ, ASIP, ATAD2, ATOSA, ATP2C1, ATRNL1, BAAT, BBOF1, BCL2, BTBD8, C11orf65, C14orf132, C1orf21, C5AR1, C5orf46, C6, C9orf85, CBFB, CC2D2A, CCDC6, CCDC93, CDKL1, CDKL5, CENPA, CEP76, CLSTN2, CNGB1, COTL1, COX10, CPNE8, CRB1, CREBRF, CUX2, CYP3A5, DHRS3, DLGAP1, DMGDH, DOCK5, DPYSL2, DUSP19, DYNC2LI1, ECHDC3, EDA2R, EDDM13, EDNRA, EFCAB6, EIF4EBP2, ELOVL6, EPB41L4B, FAM135A, FAM13C, FAM186A, FASTKD1, FAXDC2, FBXO42, FEZ2, FGD4, FKBP5, FLVCR2, FNDC3B, FOXO1, FOXO3, FRMD7, FTCDNL1, GALK2, GBF1, GEN1, GLRB, GLT8D2, GPR137C, GPR173, GREB1L, GRIA3, GRK3, GTF2F2, H2BC15, HBA2, HBP1, HEG1, HIKESHI, HLF, HSPA2, HYAL4, IGF2R, IL31RA, IP6K3, KANK1, KATNAL2, KCNAB2, KCNJ16, KLF9, KLHL36, KLRF2, LEPR, LIAS, LIN52, LIN7A, LMOD1, MAP2, MAP3K7CL, MATN2, MBNL3, MBOAT2, MCMDC2, MED12L, MED30, METTL6, MFAP3, MKLN1, MMP24OS, MPLKIP, MT-CO3, MTM1, MTMR14, MTUS1, NAAA, NCKIPSD, NEURL1B, NFKBIA, NME5, NPR3, NSDHL, NUP62CL, NXPE3, OSBPL11, OSBPL1A, OSBPL6, PAK1, PARVA, PCDH9, PCSK5, PDC, PDCD4, PDE7A, PDZD2, PGAP2, PHF21B, PHLDA1, PHYHD1, PIK3R1, PLCE1, PPM1B, PPM1E, PRICKLE2, PROS1, PSMG2, PTCHD4, PTH1R, PTPN14, PTPN3, PTPRM, PUS10, PWWP3B, RANBP17, RARB, RBL2, RERGL, RHBDL2, RHOBTB1, RIDA, RMDN2, RORA, RPGR, RPS6KA2, RSPH9, SAMD12, SAMHD1, SCGB3A2, SDSL, SESN1, SHC4, SHOC1, SLBP, SLC1A3, SLC25A12, SLC25A30, SLC2A12, SLC7A8, SLITRK4, SLX4IP, SMC6, SMIM8, SMOC2, SNCA, SOS1, SOX6, SPATA6L, SPDYA, SPEF2, SPINK1, SRBD1, SRCIN1, SRSF6, ST8SIA5, SYTL2, TAB3, TANC2, TBC1D1, TBC1D31, TBC1D8, TBPL1, TDRD9, TINAG, TMEM100, TMEM164, TMEM236, TMTC1, TRHDE, TRPC1, TTC27, TTC39C, TTLL7, TXLNB, UBALD2, UBE2D1, UNC5D, UNC80, USP53, UST, VCL, VWA5B1, WASHC2A, XPO1, XPR1, ZBTB16, ZFAND4, ZNF106, ZNF189, ZNF208, ZNF518A, ZNF727, ZNF827, ZNF844

Column: NIHMS1835045-supplement-Supp_table_9.xlsx-PVneg_control-Gene
Genes (70): AGMO, AMPH, ANKRD45, ANTXR2, ARFGEF3, ARHGAP26, B3GALT5, BCL2, BTBD8, C14orf132, C1orf21, C5AR1, C5orf46, CBFB, CENPA, DHRS3, DOCK5, DPYSL2, EDA2R, FAM13C, FAM186A, FKBP5, FNDC3B, FOXO3, GPR137C, GREB1L, GSDMB, HSPA2, HYAL4, IL31RA, INPP4B, LEPR, MAP2, MATN2, MTCL1, MTM1, NAAA, NLK, NPPB, P3H2, PCDH9, PHF21B, PKD2, PLCE1, PPM1B, PROM1, PROS1, PTCHD4, RORA, RPGR, RPS6KA2, RUNX2, SCGB3A2, SEMA3D, SHC4, SNCA, SPATA6L, SPDYA, SPIN1, SPINK1, ST8SIA5, STAT4, TBC1D8, TMEM71, TMTC1, TTC28, TTC39C, UNC80, XPR1, ZDHHC14

Column: NIHMS1835045-supplement-Supp_table_9.xlsx-RBM20_control-Gene
Genes (477): ABCC8, ABCG2, ACADL, ACSM6, ACSS3, ACTA1, ADGRL3, AGPAT5, AKTIP, ALDH1A2, ALG13, ANK3, ANKRD42, ANTXR2, APBB2, APPL2, AQP9, ARFGEF3, ARHGAP26, ARHGEF11, ARRB1, ASIP, ATAD2, ATOSA, ATP2C1, ATPSCKMT, ATXN7L1, B3GALNT2, B3GALT5, B9D1, BBOF1, BBX, BCL2, BEX1, BICD1, BLZF1, BRCA1, BRD8, BRSK1, BTBD8, BTBD9, C10orf67, C11orf65, C14orf132, C1QTNF7, C1orf21, C21orf91, C5AR1, C5orf46, CABYR, CALB1, CARMIL1, CBFB, CC2D2A, CCDC181, CCDC6, CCND1, CDC37L1, CDC42SE1, CDHR3, CDK7, CDKL3, CDKL5, CEACAM1, CECR2, CES4A, CFAP221, CFAP58, CFAP70, CHMP4B, CHST3, CLEC16A, CLHC1, CLSTN2, CLTCL1, CNGB1, CNTFR, COL16A1, COL7A1, COTL1, CPEB4, CPED1, CREBRF, CSPG4, CWF19L1, CXCL17, CYLD, DAAM2, DCBLD2, DGKH, DHRS9, DIP2B, DLG1, DLG5, DLGAP1, DNAI1, DNAI7, DOCK5, DPP4, DPYSL4, DSC1, DYNC1I1, DYNC2H1, DYNC2LI1, ECE1, EDA2R, EDDM13, EDEM2, EFCAB6, EFCAB7, EFHD2, EIF4EBP2, EPB41L4B, EPHX2, ERAP2, ERC2, ERI2, ERO1B, EVA1C, EVI5, EXOC6, FAM117B, FAM13C, FAM161A, FAM169A, FAM186A, FAM204A, FAM219A, FAM47E-STBD1, FARP1, FEZ2, FKBP5, FLNB, FMN1, FMO4, FMO5, FNDC3B, FOXO1, FOXO3, FSTL3, GABPB2, GALNT10, GALNT18, GALNT2, GAS7, GCNA, GDAP1L1, GEMIN8, GEN1, GLRB, GLRX, GNG12, GPR137C, GPR173, GPR75-ASB3, GREB1L, GRIA3, GRK3, GSDMB, GTPBP2, HACL1, HBA1, HBA2, HBB, HBP1, HEG1, HHIP, HLA-DMA, HMGN1, HSPA2, HSPH1, HVCN1, HYAL4, ICA1L, IFT122, IGF1R, IGF2R, IGSF10, IL1R1, INAFM2, INPP4B, INSR, INTU, IPO11, IQSEC2, IQUB, IRAG1, IRF6, ITPR1, ITPR2, JAK1, JAM3, JARID2, KATNIP, KCNAB2, KCTD1, KDM3A, KIAA0825, KIAA1217, KLHL3, KLHL36, LASP1NB, LDLRAD4, LEPR, LIMA1, LIN7A, LMLN, LMOD1, LRRC1, LRRC19, LRRC34, LYAR, MAFK, MAP2, MAP3K7CL, MAPK4, MATN2, MB21D2, MBNL1, MBNL3, MBOAT2, MEAF6, MED12L, METTL6, MFAP3, MFSD2A, MGAT3, MIS18BP1, MKLN1, MLLT11, MLLT3, MOB3B, MORN2, MORN4, MRAP, MRPL33, MSH4, MT-ATP6, MT-CO1, MT-CO2, MT-CO3, MT-CYB, MT-ND4L, MT-ND5, MTCL1, MTM1, MTMR14, MTURN, MTUS1, MXD4, MYLK, MYO18B, NAAA, NCKIPSD, NCR3LG1, NDFIP2, NEB, NECAB2, NEDD4L, NEDD9, NEK11, NEK3, NEU3, NEURL1B, NFASC, NFATC2, NME5, NNMT, NOSTRIN, NOVA1, NPHP4, NPPB, NPR3, NRG2, NSUN6, NUP62CL, NUSAP1, NXPE1, ODF2L, OGDHL, OSBPL11, OSBPL1A, OSBPL6, OSBPL9, P2RY14, PABIR3, PAG1, PAK1, PALM2AKAP2, PAPLN, PARP15, PARP8, PCDH9, PDCD1LG2, PDCD4, PDE10A, PDE3B, PDE8B, PDLIM1, PDZD2, PEBP4, PGAP2, PHF21B, PHKA1, PHYHD1, PIK3CA, PIK3IP1, PIP4K2A, PKD2, PLCE1, POGLUT1, PPM1B, PPM1E, PPP1R42, PPP1R9A, PPP2R3C, PRICKLE2, PRIMA1, PRIMPOL, PRKD1, PRUNE2, PRXL2A, PSMA1, PSME4, PTH1R, PTK2B, PTPN1, PTPN14, PUS10, PWWP3B, RANBP17, RAPGEF3, RBKS, RBL2, RECK, RGCC, RHBDL2, RHOBTB1, RMDN2, RNF175, RNF19A, RNF217, ROCK2, ROR1, RORA, RPGR, RPS6KA2, RRAS, RTN4, SACS, SAMD12, SAMTOR, SCGB3A2, SCN3B, SCRG1, SCRN1, SCUBE2, SDSL, SEMA3D, SEMA4A, SEPTIN4, SESN3, SGCE, SH3BGRL2, SH3BP5, SH3RF3, SHC4, SHOC1, SHQ1, SLBP, SLC16A9, SLC1A3, SLC22A23, SLC22A5, SLC25A21, SLC25A27, SLC25A48, SLC28A2, SLC35G1, SLC38A6, SLC43A2, SLC44A1, SLC66A2, SLC6A1, SLC6A6, SLC7A2, SLC7A8, SLC9A5, SLC9A7, SLC9C1, SLCO1C1, SLN, SMARCA2, SMC6, SMOC2, SOBP, SOCS1, SORT1, SOX18, SOX9, SPAG17, SPATA6L, SPEF2, SPINK1, SPINK2, SPMIP6, SPOCK1, SPRY1, SRCIN1, SRGAP3, SRPX, ST3GAL6, ST8SIA5, STX2, SUCLG2, SYTL2, TAAR2, TANC2, TASP1, TBC1D8, TBC1D9, TBCE, TCTN1, TDRD9, TECTA, TENM3, TMEM100, TMEM164, TMEM185A, TMEM236, TMEM71, TMTC1, TPM3, TRPC1, TTC39C, TTC8, TTLL7, TXLNB, UACA, UBL3, UCHL1, UGGT2, UNC80, UPP1, URB1, USP53, USP6NL, UST, VCL, VSTM2L, VSX1, VTCN1, VWA5B1, WASF3, WDR19, WDR41, WIPF3, XKR6, XPO1, XPR1, YBX3, YPEL1, YWHAG, ZBTB16, ZBTB7C, ZDHHC14, ZNF189, ZNF345, ZNF404, ZNF423, ZNF516, ZNF518A, ZNF536, ZNF578, ZNF827, ZSCAN5A, ZSWIM5

Column: NIHMS1835045-supplement-Supp_table_9.xlsx-TTN_control-Gene
Genes (624): AATF, ABAT, ABCG2, ABTB2, ACADL, ACOT9, ACSL4, ACSS3, ACTA1, ACVR2B, ADGRL3, ADI1, ADO, AGPAT5, AK4, AKTIP, ALDH6A1, ALDOB, ALG13, ALMS1, AMPH, ANKRA2, ANKRD42, ANTXR2, AP4B1, APPL2, ARFGEF3, ARHGAP24, ARHGAP26, ARHGEF10L, ARHGEF11, ARL13B, ARMC8, ARRDC3, ARSJ, ASIP, ASPM, ATAD2, ATG4A, ATOSA, ATP11B, ATP13A3, ATP2C1, ATP6V1F, ATP7B, ATPSCKMT, ATR, ATRNL1, ATXN7L1, B3GALNT2, B3GALT5, BABAM2, BACH2, BAIAP2, BBOF1, BBX, BCL2, BCL2L1, BEGAIN, BEND6, BEX1, BEX2, BICD1, BLMH, BLZF1, BMAL1, BRCA1, BRD8, BRSK1, BTBD8, C11orf65, C12orf60, C14orf132, C1QTNF7, C1orf21, C21orf91, C5AR1, C5orf46, C6, C6orf62, CALD1, CARMIL1, CASD1, CAT, CBFB, CC2D2A, CCDC28A, CCDC6, CCDC82, CCDC93, CCND1, CDC14A, CDC37L1, CDC50A, CDK19, CDKL5, CECR2, CEP350, CEP43, CFAP221, CFAP410, CFAP58, CFAP61, CFAP69, CFAP70, CHD1L, CHKA, CHMP4B, CHST3, CLEC16A, CLHC1, CLTCL1, COL16A1, COLQ, COPA, COPB1, COPS7B, COTL1, CPEB4, CPED1, CREB5, CREBRF, CRIM1, CRK, CRYGS, CRYZ, CSDC2, CSGALNACT2, CSPG4, CYLD, DAAM2, DCBLD2, DDR2, DERL3, DGKG, DHRS3, DHX15, DHX40, DIAPH1, DIP2B, DIXDC1, DLG1, DLG5, DNAAF11, DNAH1, DOCK5, DPYSL2, DYNC1I1, DYNC2LI1, DZIP1, DZIP3, ECE1, ECHDC3, EDA2R, EDNRA, EEF1A1, EFR3A, ELOVL6, ELP1, EPB41L4B, EPHA7, ERCC4, ETV1, ETV5, EVA1C, EVI5, EXOC6, EYA4, FAM120B, FAM135A, FAM161A, FAM169A, FAM186A, FAM204A, FAM221A, FAM47E-STBD1, FARP1, FAT4, FBXO21, FBXO27, FBXO3, FBXW11, FEZ2, FKBP5, FLNB, FLNC, FMN1, FMO4, FNDC3B, FOXO1, FOXO3, FOXP4, FSTL3, FUS, GABPB2, GALNT10, GALNT2, GAS2L1, GBF1, GCNA, GDAP1L1, GEMIN8, GEN1, GLG1, GLRB, GNB3, GOLGB1, GPHN, GPR137C, GPR173, GPR63, GPRASP1, GREB1L, GRIA3, GRK3, GSDMB, GXYLT1, HACL1, HBP1, HDAC7, HEG1, HEPH, HIPK2, HMGN1, HS3ST5, HSPA2, HSPG2, HSPH1, HYAL4, ICA1L, IFT43, IFT54, IGF1R, IGFBP2, IGSF10, IL31RA, IL6ST, ILDR2, INPP4B, INPP5F, INSR, INTS2, INTS3, IP6K3, IPO11, IPO5, IQSEC2, IRF6, ITPR2, JAK1, JAK2, JARID2, JPT2, KATNIP, KCNAB2, KCNJ4, KDM3A, KIAA1614, KIFAP3, KLF15, KLF9, KLHL3, KLHL36, KLRD1, KPNA3, KPNA4, KRABD3, KRABD5, KYAT3, LCA5L, LDLRAD4, LEPR, LIMA1, LIN7A, LMO7, LMOD1, LMTK2, LNPEP, LONRF1, LPCAT2, LPIN1, LRCH2, LRIG1, LRRC1, LRRC8A, LRRCC1, LTBP1, LYAR, MACF1, MAEL, MAP2, MAP2K5, MAP3K7, MAP3K7CL, MAP7, MATN2, MBNL1, MBOAT2, MCAM, MEAF6, MED12L, MED13, MED30, METTL6, MFAP3, MICAL2, MIPEP, MKLN1, MKNK1, MLLT3, MMP24OS, MNS1, MORN4, MPRIP, MRPL33, MRTFB, MSH4, MSRB2, MSS51, MT-CO3, MT-ND5, MTCL1, MTM1, MTMR14, MTR, MTURN, MTUS1, MXRA7, MYEF2, MYLK, MYO18B, MYO6, NAAA, NBR1, NCKIPSD, NCR3LG1, NEDD4L, NEK3, NEU3, NEURL1B, NF2, NFATC2, NFE2L1, NNMT, NOTCH2, NOVA1, NPHP4, NPPA, NPPB, NPTN, NSUN2, NUAK1, NUDT16, NUP188, NUP62CL, OBSCN, OGDHL, OSBPL1A, OSBPL6, OSBPL9, OSER1, P3H2, P3H3, PAFAH2, PAG1, PAK1, PALLD, PARP8, PARVA, PCBP4, PCDH9, PCSK5, PDCD1LG2, PDCD4, PDE3B, PDE7A, PDE8B, PDLIM1, PDZD2, PEBP4, PGAP2, PHF2, PHF21B, PHLPP2, PHYHD1, PIAS1, PIK3CB, PIK3IP1, PIP4K2A, PKD2, PKIG, PLAGL2, PLCE1, PLEKHM1, PM20D2, PNMT, PNPLA2, POGLUT1, POLR1E, POPDC2, PPARA, PPID, PPM1B, PPM1E, PPP1CB, PPP1R9A, PPP2CB, PPP2R3C, PREP, PREPL, PRICKLE2, PRKD1, PROS1, PSMA1, PSMD8, PTH1R, PTPN1, PTPN11, PTPN14, PTPN3, PTPRM, PUS10, PWWP3B, PXN, RAB4A, RAD21, RAI2, RANBP17, RAPGEF3, RASAL2, RASSF4, RBBP6, RBL2, RBPMS, RECK, RHBDF1, RHOBTB1, RIDA, RIMOC1, RMDN2, RNF146, RNF19A, RNF217, RNF24, ROCK2, ROR1, RORA, RPGR, RPGRIP1L, RPS6KA2, RRAS2, RYBP, SACS, SAMD12, SAMTOR, SCGB3A2, SCN3B, SDR42E1, SDSL, SEL1L, SEPTIN4, SETD6, SETDB2, SETX, SF3B1, SGCE, SGTB, SH3BGRL2, SHC4, SHOC1, SHQ1, SHROOM3, SIRPA, SLAIN2, SLC16A9, SLC1A3, SLC22A23, SLC22A5, SLC25A48, SLC28A2, SLC35G1, SLC43A2, SLC44A1, SLC4A7, SLC5A1, SLC66A2, SLC6A6, SLC7A8, SLCO1C1, SLITRK4, SLK, SLX4IP, SMAD1, SMAD4, SMAD6, SMAD9, SMC6, SMOC2, SNCA, SOBP, SOCS1, SORT1, SOS1, SOS2, SPATA6L, SPDYA, SPEF2, SPEN, SPINK1, SPOCK1, SPRED1, SPRED2, SRCIN1, SRGAP3, ST3GAL4, ST3GAL6, ST6GALNAC4, STAMBP, STAT4, STK31, STRBP, SUCLG2, SUN2, SUSD1, SVIL, SYNE2, SYT11, SYTL2, TAB3, TANC2, TASP1, TBC1D1, TBC1D10A, TBC1D8, TBC1D9, TBCE, TBPL1, TDRD9, TECTA, TENM3, TENT2, THOC5, TINAG, TM6SF2, TMEM164, TMEM185A, TMEM236, TMEM260, TMEM43, TMEM71, TMTC1, TPM3, TPP2, TRIP12, TRNP1, TRPC1, TSC22D2, TSC22D3, TSPAN3, TTC39C, TTLL7, TUBE1, TXK, TXLNB, TXNL4B, UACA, UBALD2, UBE3A, UBR1, UBR4, UCK2, UGGT2, ULK1, UNC80, UPP1, URB1, USP53, UST, VCL, VPS41, VWA5B1, WASF3, WDR41, WEE1, WNT9A, WRN, XPO1, XPR1, YAF2, YBX3, YPEL1, YWHAG, ZBTB16, ZC2HC1A, ZDHHC14, ZDHHC3, ZMAT1, ZMIZ1, ZNF106, ZNF117, ZNF189, ZNF274, ZNF341, ZNF358, ZNF385D, ZNF404, ZNF441, ZNF483, ZNF516, ZNF518A, ZNF528, ZNF532, ZNF57, ZNF622, ZNF678, ZNF701, ZNF727, ZNF736, ZNF763, ZNF821, ZNF827, ZRANB1, ZSWIM6, ZYG11B

Column: NIHMS1835045-supplement-Supp_table_11_5.xlsx-control_LMNA-Gene
Genes (112): A2M, ABCC3, ABLIM2, ADRB1, APOD, AQP7, ARHGDIB, ARL4D, ASAP3, ASB10, ATP5ME, C14orf180, C7, CCDC85A, CCL2, CEP85L, CFD, CLNK, COX17, CRIP2, DCN, DENND2B, DISC1, DNAH11, EDN2, EFEMP1, EFHD1, ELF3, EPHB1, EVA1A, FER1L6, FHL2, G0S2, GALNTL6, GON7, GRK5, GRM8, GRXCR2, H1-0, H2BC21, H2BC5, HEY2, HMGN3, HTR4, IDH1, IDH2, IFITM3, IL17RD, KCNE1, KRTAP10-4, LBH, LDHA, LMAN1L, LNPK, LPCAT4, LRATD1, LRP4, MCTP2, MDFIC2, MEP1B, MICAL1, MID1IP1, MOG, MTA1, NFE2L3, NFXL1, NIPAL1, NKX2-5, NR0B2, PDGFRA, PDGFRB, PHACTR3, PHTF2, PLA2G2A, PLN, PPARGC1B, PPP1R13L, PPP1R1C, PRELID2, RGMA, SCPEP1, SCUBE3, SEC61B, SELENBP1, SELENOK, SERPINB1, SERPING1, SH3RF2, SLC12A7, SLC29A1, SLC36A2, SLCO5A1, SNTG2, SOCS3, SPDYE5, STAT3, STEAP1B, TBC1D8B, TBX20, TCEA3, TECR, TIMP1, TLL2, TMEM51, TMEM65, TOGARAM2, TOM1, TRIQK, UQCR11, VIPR2, ZNF260, ZPBP

Column: NIHMS1835045-supplement-Supp_table_11_5.xlsx-control_PKP2-Gene
Genes (44): A2M, ADGRE5, ASAP3, BHLHE40, CAMK1D, CCL2, CD58, CEP85L, CKM, CRIP2, ENO3, ETS1, ETV6, G0S2, GRXCR2, HAND2, HES1, HRH2, IDH2, KIFC3, LDHA, LHFPL6, LRP1, MEF2C, MID1IP1, MTA1, MTSS1, MYH6, MYL6, MYL9, NKX2-5, PDE4B, PITPNM2, PLP2, PPARGC1B, PPP1R1C, SMYD1, SOCS3, SPHKAP, SYPL2, TBX20, TEX2, TOGARAM2, TPM2

Column: NIHMS1835045-supplement-Supp_table_11_5.xlsx-control_RBM20-Gene
Genes (8): A2M, CEP85L, GPC5, GRXCR2, NRP1, RALYL, SH3RF2, SYNPO2L

Column: NIHMS1835045-supplement-Supp_table_11_5.xlsx-control_TTN-Gene
Genes (15): A2M, ABCC3, CCBE1, CEP85L, FBXW8, GALNTL6, GEM, INO80D, ITGA2, LPCAT4, LRRC14B, LRRTM4, MYL6, PPP1R1C, TLL2

Column: NIHMS1835045-supplement-Supp_table_35_3.xlsx-control_LMNA-Gene
Genes (145): A2M, ADAM19, ADAMTS17, ALPK2, ANGPTL2, ANK1, APLNR, B4GALNT3, BNC2, C11orf96, C1R, CACHD1, CACNB2, CCL2, CCL8, CCN1, CCND1, CD34, CDH13, CHRM2, CIITA, CLMB, CLVS1, COL12A1, COL15A1, COL1A1, COL3A1, COL5A3, COL6A3, CORIN, CPNE5, CPXM2, CXCL1, CXCL10, CXCL12, CXCL3, DGLUCY, DOCK4, DPYSL3, DYSF, EFR3B, EMCN, EPHB1, FAM167B, FAR2, FGF13, FHOD3, FRMD4B, G0S2, GASK1B, GBP1, GBP2, GBP4, GIMAP7, GNG7, GRXCR2, HMCN1, HRH1, HSPB1, ICAM1, IDO1, IFIT1, IFIT3, IL15, IL33, IRAG2, IRS1, ISG15, ISM1, KIFC3, KITLG, KLHL6, LAMA3, LAMA4, LAP3, LDB3, LRRC39, LRRTM3, LY96, MAMLD1, MBP, MEOX1, MEOX2, MX2, MXRA5, MYBPC3, MYH6, MYH7B, MYO1E, MYO1F, NDST1, NREP, NRP1, OAS1, PCDH17, PDE1C, PDE3A, PKP4, PLCB1, PLK2, PLN, PPARGC1B, PPM1H, PPP1R3C, PRCP, PRICKLE1, PRKCB, PROM1, PTGER4, PTP4A3, PTPRJ, PXDNL, RAB30, RAMP3, RASGRP3, RBM20, REEP2, RETREG1, RFX8, RGS16, RGS3, RPAP3, RUNX1, SAMD3, SLC16A10, SLC29A1, SLC6A6, SLC9C1, SLFN5, SLIT2, SLIT3, SNCAIP, SNTB1, SP110, ST8SIA4, STEAP1B, TBX3, TM4SF1, TM4SF18, TMC1, TMEM26, TNC, TNFSF10, TNS3, ZNF608

Column: NIHMS1835045-supplement-Supp_table_35_3.xlsx-control_PKP2-Gene
Genes (91): ACOT11, ADCY5, ALPK2, ANK1, ARPC5L, BCO2, BMPR1A, CACNB2, CCL2, CCL8, CD34, CD38, CEACAM1, CHRM2, CIITA, CLMB, CLVS1, COL15A1, CORIN, CPNE5, CPXM2, CXCL10, DAPK3, DYSF, EFR3B, EMCN, FAM167B, FHL2, FHOD3, FLRT2, G0S2, GBP1, GBP2, GIMAP7, GRXCR2, H2AC6, HSPB1, HSPB7, IFIT3, IL33, ISG15, KITLG, KLHL4, LAMA4, LAP3, LDB3, LRRC39, LRRTM3, MAMLD1, MEIS2, MEOX1, MEOX2, MYBPC3, MYH6, MYH7B, NCAM1, NES, NR1H3, NR6A1, PDE1C, PDE3A, PLCG2, PLK2, PLN, PPP1R3C, PRCP, PROM1, PTGER4, PTP4A3, RAB30, RAMP3, RASGRP3, RBM20, RETREG1, RFC3, RYR2, SAT1, SEMA5A, SGCD, SLC29A1, SLC45A4, SLC6A6, SLC8A1, STEAP1B, TECRL, TMC1, TMEM178A, TNC, TNFRSF19, TNFSF10, ZNF608

Column: NIHMS1835045-supplement-Supp_table_35_3.xlsx-control_PVneg-Gene
Genes (19): A2M, CCL2, CCL8, CLVS1, COL6A3, CORO6, CPXM2, CXCL10, FHOD3, GBP1, GRXCR2, HOXB3, IDO1, LRRTM3, MYH7B, PDE3A, PPP1R3C, TMC1, TNC

Column: NIHMS1835045-supplement-Supp_table_35_3.xlsx-control_RBM20-Gene
Genes (27): ADAM19, BTN3A2, CCL2, CCL8, CD38, CLVS1, COL15A1, CPXM2, CXCL10, DYSF, EFR3B, GBP1, GRXCR2, IDO1, IL33, MYH7B, NDST1, PLK2, PLN, PPM1H, PTPRJ, RASGRP3, SLC6A6, ST8SIA4, TMC1, TNC, ZNF608
